Paper: PMC3773878
Gene lists read by software from the paper's tables and supplementary files (Rummagene). Names were converted to human gene symbols, whatever the organism studied; row order is not kept.

Column: v1.xml-Table_1-Unnamed_0
Genes (15): CCL13, CCL2, CCL5, CRP, CXCL11, ICAM1, ICAM3, IGFBP1, IL6, IL6R, MMP9, MPO, TNFRSF1A, TNFRSF1B, VEGFA
